Gene lists read by software from the paper's tables and supplementary files (Rummagene). Names were converted to human gene symbols, whatever the organism studied; row order is not kept.

Genes (887): ITGB3BP, SUCLG2, OXTR, TMEM47, WDR36, CLDN1, MAPK4, SEC14L1, CEBPD, HYCC1, PGAP2, LAP3, ZFYVE16, PMP22, KCNJ2, NPAT, SIGLEC10, TPP2, TANC1, CREBRF, CDC14B, ADGRL2, IFT56, FGF1, CFAP221, FNBP4, AIFM3, IQCB1, ECI2, SCN9A, CNOT6, HSD17B6, VAMP3, ALG13, ARGLU1, AMMECR1, TUBB6, TNR, SP4, RGS17, MFSD8, SRSF6, STRN, PTPN13, MAGT1, AHCTF1, NR2F2, GSAP, C3, GIMAP4, SRSF12, KCTD3, TBC1D12, SLITRK3, CTNNA1, ST18, PUS1, SLC44A1, DMTF1, GNG12, PAPSS1, VIM, UNC13B, CPEB4, PLSCR1, FCHO2, HADHB, CYP24A1, TADA1, S1PR1, IFI16, USP16, SASH1, TAMM41, RAB3B, ICE2, CNTN4, ZFP28, NTRK2, CD40, C1QB, PKD2, NRBP2, ERBIN, EDRF1, ZNF112, ANXA5, LATS1, MTMR12, VPS54, PON2, THYN1, TXNIP, A2M, SOX2, AGT, HEY2, SPARC, VSIG4, S100B, ATM, TJP2, GTF2I, HACD2, SERPINH1, PMP2, HMGN1, RAB5B, SENP7, KLK6, HAVCR2, ACAA2, ARHGAP11B, AFMID, NR3C1, HLA-DRB1, BTN3A2, PDE7B, POLK, CTU1, YAP1, KCTD4, ZNF169, GGTA1, LIX1L, SERPINF1, FOXQ1, SLC30A7, BCAM, C1orf198, ADIPOR2, ZNF92, NFE2L2, ADAMTS1, CAPN7, ABCA1, ITGB1, NAALAD2, SDS, TMEM100, LIPA, GOLIM4, QKI, RHOBTB3, DCN, GRAMD2B, ZNG1B, ACSL1, SPOCK1, SPON1, SLITRK2, TPCN2, ARHGDIB, AMY2B, RASSF2, RIDA, PSMC1, ADAM10, ABCA8, TP53INP1, BTBD7, HERPUD2, KBTBD8, AMER1, IQGAP1, MOB3B, ZNF805, CRIM1, FNDC3A, FUBP3, FCER1G, CCDC80, IL33, ZMYND12, ZSWIM6, MT-ND4, PPIL4, TGIF1, RASSF8, PLSCR4, ATP1A2, PRKD3, ARL13B, MEIS1, FAT4, CCNT2, S100A1, ZNF302, ELF2, HIGD1B, PHF8, KCTD12, METTL21A, SLC14A1, ADGRF5, KCNJ3, ARFIP1, PLEKHH1, KDM4C, RBAK, TMEM220, ZNF404, YTHDC2, CIAO2A, MAGI2, ACKR3, MYO10, AMOT, CLDN11, LHFPL6, STK3, LRCH3, KCTD5, ZNF75D, MIX23, PRELID3B, C1orf54, OPALIN, HMGN3, MACIR, ANLN, H1-2, LAMP2, FAM135A, SNAP23, FNBP1L, EFHD1, TMEM165, LIPT1, CLIC4, ASB5, MT-CYB, ELMO1, TCF7L2, RPS27L, AMER2, ID4, USP21, STK32A, DDX6, SPRED1, ABCE1, PLP1, REEP3, MYH9, EPAS1, GPD2, EMSY, NR2C1, MEF2C, CREB1, RNF2, NEK4, GABPB2, GIMAP7, ZNF700, MSN, MFAP3L, SLC1A2, NPIPA1, SLC16A1, CSAD, GCA, HIPK3, SLC9A9, SFT2D1, RAB12, INTU, LARS2, EYA4, CDK19, ZFYVE21, GPM6B, BMP7, PNISR, MYBPC1, PRPF38A, TMEM38B, CA12, DRC11, DICER1, CHRNA2, MT1M, PRMT9, DOCK10, DPY19L1, DDX5, ADD3, WSB1, LDAH, ABCG2, MMP16, NOG, EN2, TJP1, ZNF536, PPP2R5A, ADHFE1, MT1E, RPS25, FMNL2, SLC2A5, IQCK, CRY1, IFT81, LDB3, CTBS, ARHGEF10, SORT1, LRRC58, EYA1, NBPF10, CENATAC, BNC2, NASP, EFNA1, IFNGR1, SMG1, RGS5, MKRN2, LSM14A, ATL3, POU3F3, ZNF280D, DIPK1A, XPC, DLL1, GGT5, CLDN10, EFEMP1, HNRNPH1, MAF, ITGA6, NEUROD2, NAA35, PDLIM5, SCRG1, SYPL1, SNX9, PTTG1IP, ARMC2, RIN2, LIMS1, ANKRA2, MTM1, ANO6, AGO4, GPHN, NPC1, MAD2L1, FNBP1, LGALS3, BIRC6, MOSPD2, NPAS3, OTX2, WLS, PALLD, GMFB, RNF141, MLH1, LIX1, SNX18, IFITM2, MYO1E, GRIK2, KANK1, RBMX, PXK, SLC15A2, SLC37A3, GLDN, LMO2, XAF1, MCM7, ATP13A4, RFX4, ARMCX5, H3-3B, BTAF1, PLAT, DPP10, CCNC, DLG1, MAOA, RYR3, ZNF273, RHOU, TGM2, DPY19L2, ZNF436, HTRA1, NPL, CALD1, RAD52, GNG11, MED13L, SFR1, HCST, COG2, MT1X, PPP2R3C, LRRC40, STOM, SS18L1, S100A11, AKAP1, MAP7, SYNJ2BP, DHRS3, CHD1, IDH2, CAAP1, WAPL, ARID3A, SPIN2B, COLEC12, ZNF529, TAAR5, HES1, SRGN, GPCPD1, SLC35B3, NOX1, TRPM3, ZNF493, HNRNPF, PRRG3, OSBPL11, B2M, CPVL, KLF15, AQP4, DUSP6, TOP6BL, BNIP2, CBLB, SNX5, ANTXR1, AIDA, SF3B6, PSAT1, SECISBP2L, PCDH9, GABRB2, DECR1, TMT1A, PIK3C2A, EVI2A, HOPX, PHGDH, SLC30A1, NXT2, SNRPA1, MSX1, FOS, MT-ATP6, CD9, DPY19L3, IGFBP7, PADI2, XYLT1, ZNF510, ANAPC4, ZNF503, NECAB1, CSGALNACT2, WASHC4, CNTNAP4, WRN, GATM, FAN1, ITPRID2, TWIST1, GPIHBP1, S100A8, GNG5, QSER1, CAT, KLF9, LRP4, PCNX4, FAM171B, COLGALT2, TF, PLAGL1, SOX9, ZNF160, GADD45B, CNDP1, PLEKHB1, ZNF133, IFI27, ADRB1, OSBPL1A, MGST1, ITGAV, SETX, ZNF662, CD53, ALDH9A1, CARD8, RPS6, SH3GLB1, RAB31, KLHL5, ERI2, FAM184A, PSRC1, LGR4, TIMP3, GBP4, TMEM181, KLF3, IL33R, SMC3, ANXA3, IVNS1ABP, THUMPD2, PREX2, TP53BP2, GLTP, SP100, COL4A5, MMP28, BBOX1, ATP13A3, MSANTD2, UFL1, LUZP2, LRIG1, RASGRP3, GMNN, MYLK, TPM1, TM4SF1, STAG2, MED14, PLPP3, GPR37, SCARA3, CTSO, SMCHD1, BRAT1, ERMN, IPMK, TYROBP, JCAD, ADAM9, LRRTM2, FSTL1, PTPDC1, HEYL, HLA-DRB5, FCGR3A, NLGN3, MTERF3, XRN2, FKBP5, ETNPPL, PRCD, BCL2, CEP192, DEPP1, FGF23, TRPS1, TRA2A, MAP3K2, SLC4A4, MT-ND4L, ATP1B2, FNDC3B, ERMARD, NUPR1, ZCCHC24, PTPRZ1, EDNRB, RAB30, GPR34, HERC4, CREBZF, TIMP4, GNL2, UGT8, PARP9, PCDH15, GOLGA8A, MED13, MAK16, TRIM22, NFIA, ARL15, NFYB, DIPK2A, PKNOX1, MT2A, IRAG2, PAPSS2, EDIL3, N4BP2L1, RBM26, DENND6A, SLC1A3, GJB1, EBF1, CNP, KRT10, USP1, WTAP, RARB, ZNF844, EOGT, MT-ATP8, HSPA2, KLHL28, MCCC1, CTSH, GABRG1, WDR27, ZNF35, ABCA10, SLC7A11, RGS10, SAMD4A, SHPRH, RFC1, BAMBI, ABCB1, LCA5, GPAM, KAT2B, PDK4, SORBS1, TRABD2A, CNTNAP5, MOBP, PUS7L, BMPR1B, LIN54, RBM3, EPB41L2, FAXDC2, PDE1C, KCNK1, PTPRJ, CCDC88A, ARAP2, DYRK2, MAP3K8, EXOSC8, IFITM3, BEST1, PLCB1, SERBP1, NPHP3, TMPO, ZEB2, ERI1, CA2, NIN, TCTN1, PIK3C3, F3, AMFR, LRRC69, PHACTR4, MAN2A1, TMTC4, ATG4C, SESN3, LITAF, GLUD1, RECK, PNPT1, IBTK, RNASE1, RIMKLB, EMP2, METTL18, TSHZ1, ULK2, AXL, CCDC66, TCF4, RCOR3, PTPN2, RAP1A, FLT1, CD58, HNRNPU, DONSON, ZFP36L1, HEPH, CCDC14, PAPLN, PDE6B, SRXN1, PPP4R1, TMEM144, CNTN3, MAP4K5, APOC1, ZNF83, PPARA, FGD4, YES1, LRP6, VAMP5, ZNF211, CCNL1, MTHFD2L, DUS4L, DERA, SLC23A2, CLDND1, TIA1, USP30, SLC25A43, NECAP2, ZFP36, MEGF10, MT-CO2, GATAD1, MIS18BP1, RESF1, PRR18, ITM2A, ZNF281, CX3CR1, TBC1D23, CASP8AP2, TFCP2, FIBIN, NBPF12, SGMS1, CA5B, SYNM, RFTN2, ASCC3, GJA1, RPS6KA5, INTS6L, ITGB8, RGCC, SPARCL1, ABCA9, HLF, CMTM6, CFH, SPDYE3, ZNF736, PDE10A, CYBRD1, CCDC186, CASP1, ACSM5, CLIC2, SEMA6A, LIFR, ZNF326, ZNHIT6, CNN3, SNX22, NAV3, FN1, TFRC, GLYR1, STXBP4, RAB27A, RFX3, TASOR, G0S2, SLC16A9, C1QTNF3, GK, COMMD2, GALNT15, LRIG2, CARMIL1, VWF, ZNF711, ANO8, SLC11A2, DCBLD1, RORA, ID1, MT1A, PDE4B, SHC4, CAV2, APOD, GRM3, ZNF532, PNMA6A, EPB41L5, BAALC, FOLH1, ICAM2, SCD, THEMIS2, CEP95, SLC30A10, RAD51B, GASK1B, SLAIN1, PLCE1, RDH10, ABI3, CNTRL, NLGN1, JMJD1C, CYP4V2, HIP1, TYMS, TEX30, ELK4, CLK1, PTPN12, OTUD7A, COX7A1, TCF12, HECTD2, STYX, ETV1, NPIPA5, RBP1, PEX12, SPRY2, EMP1, TMEM125, KLF4, ING5, FGFR2, HHIP, DOCK9, NCAM2, PITPNC1, PODXL, MCCC2, MAPK14, NFIB, ANKRD10, TMEM68, GJB6, N4BP2L2, PFKFB3, TRMT9B, MAL, TMEM123, ARMC10, ZNF518A, ZNF708, S100A16, SUSD6, SH3BP4, CTTNBP2, TSGA10, OGFRL1, ARL6IP6, PLIN3, MYCBPAP, HS3ST1, KLHL32, TAF4, IFT70A, CEP44, MDM4, SRI, PTN, MISP, MNT, GALNT7, GLUL, SLC39A12, CRIPT, ELOVL7, RBL2, CPNE3, LHFPL2, C1orf53, UBN2, NHLRC2, BCAS1, PLCH1, LRRC32, PCID2, CD74
Column: Table_2.XLSX-padj_0_05_RPKMcontrol_1_FC_-1_5-refseq_Name
Caption: level and 1029 genes were expressed at a lower level compared to healthy controls (**Supplementary Table 2**)  Click here for additional data file

Genes (2189): NAPB, PON2, CRIM1, UNC13C, TANC1, ARHGAP35, FKBP5, GSTO1, OSBPL8, GATD3, PCDH17, U2SURP, PSAP, ST18, GPD1L, PSMB6, TRAPPC2L, NDUFA10, ANKRD10, RIMKLB, PKN1, PRMT1, VPS54, FOXRED2, PACS1, RUFY3, ACAT2, BTAF1, C11orf58, BCL7C, ACSL1, LRP4, ARHGEF17, SEC61A1, B4GALT2, PIP4P1, RPS13, AP2A2, PCNA, BBS7, DEPP1, SEPTIN8, DCN, PWWP3A, AMER1, NEUROD2, STX1A, PKNOX1, USP9X, DNAJC3, ACSL3, CALCOCO2, HNRNPA3, TUFM, FMNL2, DDX3X, RAP2A, LDAH, BEND4, IFITM2, PPARA, SACM1L, NSG1, MON1B, USP21, USP20, PIP5K1C, HEPH, GALNT15, RAD50, TTLL12, DCTN4, ITGA3, PCMT1, CYBRD1, IPMK, PCID2, HMGN1, GBP4, HS3ST2, FMN1, CPVL, ERGIC2, UBASH3B, EIF2A, TCF4, SRSF11, PFKM, GPR37, GSK3B, LCA5, TPT1, C11orf68, HCFC1R1, DOHH, SKIL, STK4, GPN1, SFPQ, FASTKD4, NAV3, SH3GL3, TP53I11, ADAM22, HHIP, KMT2E, TGOLN2, CBX3, CYGB, LGALS3, FNBP1, NDUFS6, DUSP22, NDUFS5, SNX16, MFAP3L, USP1, ZNF622, PAPSS2, VAMP2, PEA15, SCRG1, CAPNS1, LRP8, RNF13, IGIP, AFF3, EXOC3, SELENOK, ZNG1B, BCAP31, DNAAF9, IPO8, BNC2, CBLB, PLPPR4, SPAG9, HERPUD2, ODC1, MARCHF2, KATNAL1, MBOAT7, MEA1, PRKAG1, COPZ1, TWF1, DIS3, SEPTIN2, TEX30, SLC25A36, QPRT, CNOT6, EPM2A, GRIA1, RANGAP1, TMEM183A, BMPR1B, RAP1A, ZC2HC1A, DERA, OGFR, CENATAC, PTEN, SERP1, AHCTF1, PGM3, TM4SF1, NT5DC1, ZNF436, NUDT21, SNCG, SUPT16H, ATG2B, LRRC40, SLC30A10, CCDC25, KCNA2, YWHAH, SENP6, DHX37, DRAP1, C6orf89, WAPL, SNAP23, DCBLD1, POLR2L, C1orf53, SPATA13, ATM, ASPHD1, PTPN9, MBTPS1, TIMP3, SF3A2, PTPRZ1, SS18L1, UBXN6, CAMSAP2, MRPL13, PLCE1, CAAP1, RLIG1, UBE4A, SHPRH, CLASRP, PEPD, WDR17, KDM4C, ADIPOR2, DDX23, NGDN, ATP1A1, TERF2IP, NAA35, SP4, TMEM135, PRRG3, ZSWIM6, SLC2A5, PELI3, RPH3A, SPARCL1, MXI1, MUL1, MAP3K10, SRSF7, MCOLN1, RHOBTB3, IGFBP4, ACTN4, ZDHHC17, ZNF844, RAD51B, BTBD3, EOGT, ZNF706, PMP2, USP5, CREBZF, FERRY3, EYA1, BEX3, HPCAL1, SMS, UGCG, SLC33A1, GPD2, CD46, APOD, GRM3, ARF5, SEMA6A, ADAM10, C1orf216, MCC, SEC11A, PNN, SEPTIN11, SYP, SNX2, F12, ATP9A, SNX30, GLDN, ITGB1, TRIM33, NSD3, H2AZ2, SULT4A1, ZRANB2, TMEM106B, PSIP1, MIB1, ERP44, PURG, NAA10, MIX23, GJA1, IFT56, OCIAD1, CPE, DIPK1A, PEBP1, LHFPL2, TPI1, GPR26, NEK4, REEP3, ELL2, KCTD5, GOSR1, SRPRB, SOX6, RPL19, RFC1, KLK6, SPARC, DDX5, ATL3, SDSL, DNAJC19, PRXL2A, GABRB2, RPRD1A, ZCCHC24, ACHE, MRPS33, PRDX2, PDE10A, FBXL3, NUFIP2, DOCK10, ZNG1C, HOOK3, MSX1, SEPTIN10, FBXO3, TUBA1B, OS9, WRN, UBA52, CD9, ATG2A, NLGN2, STMN4, SCYL1, RECK, SMG1, CCNL2, ZNF404, DHX40, ERI1, ATP13A2, ZFP36, GPX4, RPL22, HERC4, PTPRJ, ADHFE1, MBNL2, CA12, UBE2D1, CEND1, NRDE2, PHF23, POLR3G, AHI1, NOSIP, UBE3C, PCP4, VAMP5, PUS1, KRT10, ARIH2, TNR, PGAM4, TMEM181, PCLO, TBL1XR1, PSAT1, STK32C, LITAF, HAS1, SLC1A3, CEBPZOS, PODXL, GNAI2, HNRNPK, ERMARD, TSG101, BEST1, SH3BGRL3, RAB3B, NAPA, FAM32A, TJP1, MED24, WLS, ABCG1, SEC14L1, NUPR1, DESI1, AZIN1, PMP22, DNAJC6, NOG, EIF1AX, MYO6, PLAA, USP24, GCA, MEIS1, VPS51, METTL9, CALN1, CLIP2, ARFIP1, MPC2, ATP5ME, MYLK, MTSS2, DPY19L2, DSTN, ANKIB1, FGF23, ABCA1, SLC4A4, POLD1, RSPO4, MICU3, KMT2C, SHTN1, MT1M, SEPTIN5, DMD, TIMP2, ARK2N, FBXO2, CD47, MRPL2, PIH1D1, STXBP4, EYA4, MAP3K20, FGD4, LMBR1, CTSO, SSBP3, GLTP, CREB3L1, CREB1, CSGALNACT2, CLIC4, TAMM41, PDE4B, VSTM2L, SLITRK2, FTL, CCDC66, CCDC14, PSMC1, LUZP2, ARMCX1, GNG3, NPC1, MDM4, ANXA7, GET3, KAT2B, ITGAV, AKAP12, LMX1A, MISP, GNL2, XYLT1, SCN7A, MAD2L1, ATOSB, HSPA13, CEP192, JUND, YIF1B, PEX12, KCNJ3, APC2, NFIB, MARCHF5, MRPL55, PNPT1, DIPK2A, ZNF700, SPIN1, CRY1, TUBA4A, APP, HS3ST1, HMGA1, CLDN10, ICE2, ITM2A, NPHP3, DICER1, MAPRE3, TSR1, FGF13, PRKACA, RHBDD2, KIDINS220, SIN3A, MAGI2, TBCA, INTS6L, RHOA, ITPR1, PTPN13, PDE1C, CETN3, FNBP4, NDUFB5, COPS8, SOBP, YTHDC2, HOPX, MGAT5, OSBPL1A, KCNC4, YTHDF3, HNRNPH1, XRN2, FADS3, SPOCK3, MTA2, NDUFS7, CFAP410, HNRNPH2, ZMAT3, RETREG2, TMEM170A, ZSWIM7, UCHL1, ALG13, STRN, TMTC4, ALDH9A1, PPM1A, ECI2, G0S2, PTAR1, DCAF5, EVI2A, JCAD, DPY19L3, AIDA, PLIN3, CCDC88A, INAFM1, ASTN2, MYO10, ZNF510, TANC2, SP100, ZFP36L1, PTCD3, FKBP15, RPL31, EEA1, TMEM91, ZNF529, FZD3, LGALS1, DOCK9, PHF10, UBE2O, CLEC11A, EDNRB, CLTB, ACAD9, SHF, RASGRP3, PDE4DIP, PRR18, RANBP6, NPC2, CTBS, FSD1L, FBXO44, CPSF7, SPTAN1, KDM2A, HIPK1, TOLLIP, PSMG3, LYRM9, BRIX1, EDIL3, RBAK, THAP7, CENPX, IFT70A, HMOX2, SCARA3, ZNF708, MAK16, SCN9A, BIRC6, DHCR7, PRKCD, PRKD3, PPM1K, IFI27L1, PUM2, SLC15A2, KANK1, DIP2B, EXOSC4, PPP2R5B, ATP8A1, KLHDC2, IBTK, REX1BD, TMEM168, IFITM10, ZMAT2, NF1, MFSD8, BCAS4, EPB41L5, MFSD12, KIAA1671, KCTD12, DIMT1, MRPS16, NEIL2, C12orf57, XPC, SLC25A20, RLIM, ARFGEF2, COLEC12, PDS5B, ARID1B, RIC3, GLUD1, GTF2A1, STIP1, IVNS1ABP, MAGT1, EDRF1, MAF, GLCCI1, SH3GLB1, EPS8L2, PRCD, OPALIN, TTLL7, ANO6, BCLAF1, RNASE1, WDR11, ANXA6, NDRG3, CERS4, SERBP1, IRAG2, SMIM13, WSB1, CCNT2, CNTN1, CD99L2, NXT2, COQ4, LRRC58, ACBD5, AASDHPPT, TCF25, STOML1, ASCC3, SHISA4, ERC2, ABCB8, NASP, MCCC2, KCNK1, TMEM38A, PKM, ZFAND1, KLHL22, OTUD7A, ZSWIM9, SARS1, CCDC78, EFHD1, ABCD3, BCAM, TRPC1, FAR1, GNA13, ZFP28, AGL, RMDN1, PPP2R1A, BEX1, AKIRIN1, SRI, CFAP97, XRCC5, HIKESHI, UBALD1, CPT1C, CHST1, PPTC7, NDUFA8, SEC31A, ZBTB41, PAQR8, COLGALT2, GABRG2, CNDP1, TAF10, VIM, METTL18, MAPK8IP1, CFL1, COX4I1, MTREX, RPS9, HLF, MMD, SF3B1, ZNF25, SRPK1, TBKBP1, TBC1D12, TMEM220, HK1, ASXL3, LAP3, FAM135A, PCMTD2, PFKFB3, ARRB2, RND2, RASSF8, ENO2, GMFB, CHID1, SIGLEC10, PEX16, MTURN, ETV1, CASP1, TMED5, TMEM170B, CNTNAP5, CBX4, TMF1, SRGN, MAP3K2, SYPL1, PREX2, MEF2C, FOXP1, RNF141, GGT5, CERS1, DYNLRB1, RPRD2, NDUFS8, ABCG2, LHPP, ARL15, RAB5B, ESD, NEDD4L, NPM2, EFCAB14, TRAK1, JPT1, PRPSAP2, ALKBH7, PAPOLA, CLOCK, NFASC, ARHGEF7, NTSR2, TRIR, GNAQ, MTHFD2L, NCBP2AS2, KIF3A, HNRNPA0, BLOC1S2, ZNF280D, NR4A2, PPP1R2, MANBAL, SLC30A7, GIPC1, MKRN2, CAPZA1, PLEKHH1, ZNF273, TWIST1, STK39, HIP1, NUS1, RNMT, AGT, PRKAR2B, TMEM144, DTNA, MOB1B, SELENOM, RNF187, MACIR, PPP4R1, VSIG4, LARP4B, FGF1, HSPA2, CA5B, EBF1, SESN3, PRELID3B, PDE8B, METTL13, BHLHE41, ACTR10, PARP2, EIF4G2, CEP95, RFTN2, S100A6, CALM3, KLHDC3, CNTN2, PIN1, SPART, MTSS1, HEYL, TRIM28, PHF6, MYCBPAP, ANK2, GOLGA2, TRAPPC11, XPO1, TMEM59L, ZNF35, ZMYND12, SLC1A2, ARL8A, OTUD4, IQCB1, DUSP26, BCAS1, PMEPA1, ARID3A, RAPGEF5, NUCKS1, PAQR3, MTM1, PSMC5, PSMA7, OTUB1, BTN3A2, PTPRN, SATB1, TPPP3, KLF4, THUMPD2, ZNF75D, GORASP2, LDB3, GNG11, PHACTR4, CDC14B, OGT, SPINDOC, AUTS2, CLDN11, FAT3, YIPF4, PPP1R8, IQSEC2, PCDH8, CNKSR2, PAPLN, SYNJ2BP, CNTN4, PNMA8A, GRIA3, PTBP3, AHSA1, WIPF2, GRAMD2B, IFNGR1, TIA1, TMEM128, RPS2, MAP3K5, SPDYE3, TUBB4A, COA3, AMIGO1, ARMC2, PLEKHB1, RPS19BP1, TMEM100, NEDD8, KCTD3, NIN, SEMA6D, SELENOF, TSPYL4, MZT2A, FABP3, UFL1, RCOR3, C19orf25, YKT6, SPCS3, RNF152, LENG1, MT1H, ATP1B2, LAMP2, PRPF6, MYDGF, GOLGA7, UBN2, CHGB, CEP350, SEZ6L2, SLC33A2, DLGAP4, A2M, LIN54, MAPK4, CTNNBL1, MECP2, SUPT6H, DYRK2, LRCH2, HSP90AA1, NREP, PITPNA, HMGN3, RIMS1, PTPN2, ATP6V1D, ANXA5, SPRYD7, FKBP4, TRPC6, CARMIL1, AKAP6, LSM3, RCHY1, CLTA, DUSP6, TFRC, CNBP, ENO1, DYNC1LI1, PAF1, LRRC69, ZNF160, BRD8, FGFR2, SPIN2B, NCOA6, TPRN, ERBIN, ZCCHC17, ACVR1B, C1orf198, NFE2L2, PDE6B, LMBRD1, PDLIM2, AGO4, VPS26A, TOMM5, LY6H, CALM2, PIKFYVE, MARCHF7, ERI2, PTPA, BEX5, BCL2, LRIG2, CERK, EXOSC8, CCDC80, IFI27, PXK, CPLX2, MDM2, HNRNPA2B1, GATM, MRPS25, AJAP1, SYNCRIP, DARS1, ADD3, SDS, GJB6, RAB27A, POU3F3, NPTXR, FAT4, KLRG1, GJB1, LY6E, PGAP2, RNF2, B4GAT1, TRABD2A, CDC37, ZNF536, TMEM50A, SRSF12, MED14, ATG4B, BRWD1, KDELR1, TRIM23, PTRH2, IRS2, RAB33A, MLLT11, RPL5, LMO2, HLA-DRB5, PSMD8, BLVRB, RPS27L, MID1IP1, PARP9, AFMID, SDC1, UBA3, DYNC1H1, ACOT8, SNX9, ING5, SSU72, ANKRA2, RABAC1, C1orf54, PTPDC1, VPS35, SSBP2, GLYR1, DLG1, LIN7A, FAM168A, OMG, SASH1, MAP1B, ABCA9, BMP7, WDR27, RESF1, EMP1, SLC44A2, FAM120B, B3GAT3, NOAZFP, SLC16A1, PET117, APOC1, F3, MZT2B, CNTNAP2, KDM1B, NTN4, HIPK3, DCTN2, BTBD7, RUNDC3A, GCLC, MAPK12, MOBP, KBTBD2, AFF4, GASK1B, NRIP2, RAB3A, TMEM125, TNS2, RPL28, DMTN, EMSY, EIF3K, PARM1, UBR3, DDX6, TOR1AIP1, HIGD1B, DMAC1, ARHGDIA, PLP1, OGA, GIMAP4, PRDX6, DECR1, ARL13B, SERPINE2, AGGF1, MVK, DPF1, CBX6, SLC39A6, XTBD1, SNRPA1, DPP10, RPS27A, RNF19B, NPAT, HSPB1, ENY2, ACTR6, PTOV1, MAP1LC3A, RNF208, SCD, FYN, SEC61A2, ELAVL2, CLEC2L, GGTA1, RBM3, MRPL23, MTMR6, PSRC1, CDKN1B, NIPSNAP1, RPLP0, STMN2, TMEM160, SPINT2, LGI3, RGS10, ADGRF5, ECE2, PNISR, LIPT1, PLPP3, HNRNPLL, MT2A, GRK2, SLC25A32, PTRHD1, CFAP221, BCL2L1, ATP6V0B, DERL2, PPIL1, CALD1, ETNPPL, RAN, SYT13, ENPP4, MIMS2, CNP, MGAT1, SNX4, DOCK4, GOLPH3, NPL, FAM169A, UPF2, ANKRD12, S100A16, BAALC, TTC3, OGDHL, MTCL1, AHCYL1, LIN7C, TAGLN2, AVL9, SKIC3, RAB10, LYPLA2, ARL4C, TMT1A, SECISBP2L, SGMS1, ANO8, SLITRK3, B2M, EP300, GABRG1, CCDC136, ATP1A2, VAMP3, NMT1, GNAI1, C1QTNF3, DENND6A, DCK, ADGRL2, PGAP1, ELOVL5, ATP6V0E2, GUCY1B1, TBC1D9, POLK, GPAM, TRPS1, SCAF1, C1QB, NKTR, SUCLG2, KLF3, RYR3, MOCS2, ID1, CPSF6, PKD2, EN2, CA2, EPN1, OAZ1, PHYHIP, PTBP2, POLDIP3, SOX2, RPS19, PTTG1IP, CYP2S1, REEP5, TAF2, MAP7, TRMT9B, LRP1B, PIK3C2A, NPIPA5, LSM11, TCF20, SRPX2, NELL2, MTERF3, CHIT1, FSTL1, KCTD4, PLEKHA3, NDUFB10, IFI16, TF, DNAJA4, SUMO2, NOX1, NECAP2, TADA1, CPEB3, DPY19L1, TPP2, FANCL, ABCA8, C12orf43, PTP4A1, RHOT1, JADE2, ULK2, KIAA1191, CSGALNACT1, LIFR, SHISAL1, STYX, VCPIP1, ADISSP, NR2C1, SLC37A3, RASSF2, G6PC3, DONSON, TM2D1, ZNF133, BRAT1, PPME1, CTSH, ABAT, C1orf21, MAOA, PTPN12, MMP16, THEMIS2, ZNF703, TIMM13, S100A11, NALF1, PPP2R3C, CAPN7, PSMD13, LCMT1, ZFAND5, UBE2B, TKT, CNNM1, CTNNA1, WTAP, OAZ2, PUM1, NEFM, COL4A5, CD2BP2, PRDX5, ILRUN, SNX18, APPBP2, ACKR3, PPM1L, CPD, DNM1, CMIP, TAB2, RARB, RGS7, ITGA6, PAPSS1, CAT, DYNC2LI1, VWF, RGS5, CNTNAP4, NUTF2, ARL6IP6, MSANTD2, ACSM5, ATP13A3, COPRS, ELMO1, RBL2, SAMD12, SNX24, JMJD1C, FNDC3A, DHCR24, ARL2BP, SRA1, HDAC9, FCHO2, DYRK1A, EPB41L2, TMEM41B, EIF1, SERPINB9, DNAJB2, ASAP1, HECTD2, ENOPH1, SLC44A1, YAP1, AURKAIP1, GPR34, OAT, TASOR, WIPF3, TOP2B, MGST1, CTNNA2, C5orf24, ELF2, STAG2, MIS18BP1, NMB, ARMC10, SGIP1, TPCN2, SRXN1, NRCAM, SRSF6, KCNA1, PDLIM5, PPP1CB, CHPF, MNT, QKI, CELF2, PPP1R37, KCND2, NAA20, HSP90AB1, OTX2, SMPD1, GPM6B, NPAS3, SLC30A1, PLAT, ZNF503, TIMM44, CCT8, LIN7B, STK32A, SGCB, ADRB1, RAB30, BAMBI, RNF4, MOB4, SLC38A1, SUCLG1, ZMIZ1, SLC35A1, ITGB3BP, CDK19, HMGB2, ZUP1, MTMR12, FAN1, RPS25, CAMK2D, RAB18, SLC71A1, ZMYND19, PABPC1, KIF5A, PIK3C3, ACTL6B, PYCR2, THY1, IGSF8, TMEM87A, RNF167, CDS1, DST, MRTO4, CLDND1, PTK2, ZNF444, SPRED1, EIF4EBP2, KCNJ2, LTBP3, ZNF92, BABAM1, TELO2, RAD21, AAGAB, DMTF1, ATP13A1, EIF5B, PITPNC1, PCGF5, TMPO, TAAR5, SLC7A11, COPB1, HIGD1A, ECHS1, GNPTAB, RPS6KA5, CASD1, SMCHD1, SLC39A12, KLHL13, SORBS1, MRPL28, TNPO1, ADRM1, CD58, ELOVL7, PPIP5K2, ZFYVE21, TSHZ1, RBFOX1, LRRC73, CORO1B, KLHL32, H1-2, EPRS1, FAM171B, SNX22, SH3BP4, UQCRHL, SUGT1, DOCK3, RPS6KB1, LATS1, USP30, FCGR3A, GAMT, SLITRK4, RBP1, NDUFS3, RAB11B, GPCPD1, LRRC7, CTTNBP2, ERGIC3, KPNB1, ARFIP2, ZNF112, TJP2, IMP4, NCKAP1, CIAO2A, EMC3, RBM26, CASP8AP2, SEC61G, EMB, GATAD1, UQCC3, ABCE1, FAXDC2, POLR2E, FBXO33, KLF15, WNK3, YWHAE, PSD3, MTARC2, SIK3, TRIP11, PITHD1, INTU, CACNB4, LIX1, PJA2, STK38L, DAPK3, MSI2, GNG12, TCERG1, N4BP2L2, UBL3, WASHC4, RBMX, ORAI2, ETS2, CKMT1B, PDZD8, ASB1, IGFBP7, LRRC32, GNPDA2, UBA2, EIF6, CSTF3, PCDH9, GRIA2, GRIK2, ATF4, TUBB6, RAB3GAP2, LGR4, TOP6BL, CHD1, LRCH3, CACNA2D2, RGS17, ERMN, GAP43, TP53BP2, TGFBR2, CPEB2, QSER1, MED16, COMMD2, HLA-DRB1, SLC27A4, SMPX, LHFPL6, PCNX4, ZNF326, CD164, HADHB, ABHD2, PINK1, NPIPA1, GIMAP7, ZNF302, PYGL, NLGN1, RHEB, LRRTM2, CD53, SNRPG, FAM171A1, MAP4K5, SPPL3, PPFIA3, TPRG1L, TYROBP, CKMT1A, KTN1, PLCH1, AMOT, RHOQ, GMNN, CPNE3, ARNT2, MPI, PEX5L, ITM2B, ASB5, SAT1, ZDHHC22, HEY2, S100A8, NAALAD2, ARHGAP12, CCNC, MAPK8IP2, EBF4, THYN1, HYCC1, SHC4, ANP32B, CHRNA2, AXL, MCCC1, PTGR1, KLF9, CTNND2, BCAS2, ZHX1, RGCC, ADGRB1, OTUD3, VPS4B, CADM2, EPS15, ELK4, CHAMP1, FOLH1, MOB3B, ZNF626, CHCHD6, BBOX1, KIAA0319, FLT1, ADAM9, NFS1, KANSL1L, RIMBP2, ARHGDIB, DUS4L, SEC11C, BORCS6, YES1, CD63, GOLGA8A, MOAP1, RIMS4, FN1, BICRAL, JOSD2, RETREG3, CMTM6, UBAP2L, ENC1, EIF4ENIF1, CX3CR1, ARID1A, FAM199X, PTN, LPGAT1, MPDU1, USP35, SF3B6, EIF4G3, PPP2R5A, ACAA2, PHGDH, RAD52, HAVCR2, NOP16, TAOK1, PLSCR4, GPHN, EDEM3, CACNA2D1, PYGB, SLC18A2, FCER1G, CHMP2A, VPS13C, IGF1R, NACC2, TCTN1, FOXJ3, CANX, CCDC47, MAP3K8, RORA, ZNF493, MAPK14, ZNF211, PRMT7, NR3C1, ATP6V0D1, GABPB2, TOB1, DOCK7, ARHGAP21, SPP1, NDUFV1, TSGA10, ABCA10, PPP4R2, ARFGAP3, PRKRA, CCNG1, AMFR, WNK1, DOK6, SGSM3, DNM3, SEC23IP, SNAP91, BROX, BCKDHB, SFT2D1, IQCE, TRIM9, DLL1, PPFIA2, ZNHIT6, PLPP4, PDE4D, ZNF736, GSAP, RDH10, NUCB1, TSC22D1, OXTR, FKBP2, MICOS13, LMAN1, TRA2A, OGFRL1, TMEM47, NEFH, EMC4, MPDZ, TRIM22, CPT1A, PSMD1, MYO1E, NFYB, PACC1, EFEMP1, ZNF358, AMY2B, MEGF9, MEGF10, CA8, SREK1IP1, WASF3, EIF3G, FAM184A, XAF1, CFH, SYNM, USP16, SPTBN2, PUS7L, TFG, SLC2A8, ALDOA, USP12, ZNF281, IL33R, GPNMB, MON2, NECAB1, GPAT4, ARRDC3, SNX5, SUPT4H1, UQCC5, SAMD8, TSR3, MLH1, CLIP4, EXOC5, VEGFB, TGIF1, MRPS34, RAB35, MAPK8, PFN1, GK, ATRN, AIFM3, CCDC124, SLC35B3, STOM, CD74, TRUB2, HSD17B12, KPNA5, LRRN3, DBI, EIF5A, UBLCP1, MRPS2, PLPP5, APOL2, KIAA1586, TUBB4B, SYNGR3, PDE7B, MAN2A1, HID1, RBM39, PPM1B, RALGAPA1, LRP6, GNAZ, ATP13A4, ETNK1, LSM10, CNOT2, CNN3, PCSK1N, NQO1, TCF7L2, UGT8, HOOK2, SNAPC2, DDRGK1, SPATA33, PDCD6, COG2, CYRIB, SORT1, PLCB4, FBXW11, HIF1A, MARK2, SOX9, ANTXR1, TPM1, POLR3H, MED13L, AP2S1, RNF149, C6orf62, CCNL1, PPP2CB, WDR36, SLC16A9, ERG28, PRKCI, PGAP4, GRIPAP1, SULF2, BBLN, CEBPD, RAB31, CLK1, MAN1A2, HSD17B6, UNC13B, SIK2, B4GALT5, CSAD, MED13, ATP6AP1, FIBIN, CRIPT, DHRS3, PREPL, KARS1, AGFG1, MT1A, LIPA, KBTBD8, ITGB8, COL12A1, FUT9, SAMD4A, GLUL, AMER2, HSPA4L, CACNG8, ATXN2, PMM1, ERI3, KLHL28, ZNF662, ERP29, ZFAND6, FMR1, CHMP2B, BICD2, FCF1, PRPF40A, GSTA4, PHF8, RIMOC1, PTGES2, SERPINF1, MT1E, CTNNB1, FXR1, PLSCR1, RBMS3, FNBP1L, KDM5B, IRF3, NFIA, CNIH2, COPS5, SCFD1, HCST, MT1X, SPOCK1, CERT1, CD40, NLGN3, SENP7, CKB, MOSPD2, FOS, TNRC6B, EIF3I, ZFYVE16, DRC11, SAR1B, CALR, CACNB1, GPX3, WDR41, TMEM38B, OSBP, TAOK2, ZNF83, AFDN, ADAMTS1, CHMP4B, GORASP1, TMEM68, C3, TAF4, MMAA, PADI2, TMEM165, ARID4B, GABARAPL1, CYP4V2, SRSF5, H3-3B, UXS1, GPRIN3, MIIP, CARD8, IFITM3, AHCYL2, LSM14A, MBLAC2, METTL21A, EMC2, RFX4, INAFM2, TBCD, RBM18, NFKBIA, ARMCX5, DZIP1, ARFGAP2, ABI3, FUBP3, GRN, LIMCH1, BBIP1, IFT81, CNTRL, RIN2, TYMS, LSM4, IDH2, TCF12, PLCB1, CXXC4, PTGR3, DMAC2, RPS6, AQP4, DYNC1I2, ATP6V1B2, ST13, FIS1, SLC38A7, ZNF664, COX7A1, SLC9A9, RTN4, GADD45B, LPCAT1, AAMP, TMED3, ASPSCR1, DCXR, CLIC2, GNG5, OSBPL9, HES1, CLDN1, CTU1, PTMS, IQCK, S1PR1, RAB21, TADA2B, PPIL4, OPTN, CYP4X1, ABLIM2, PALLD, ATG4C, HTRA1, NHLRC2, KLHL1, MAP2K4, MYL6, PDCD10, GALC, RBP4, NTMT1, EFNA1, TIMP4, CRBN, REEP2, PSMB2, VPS41, ZNF711, EPAS1, NTSR1, GOLIM4, SLC25A43, CNTNAP1, STAT2, TP53INP1, RANBP9, PLA2G12A, SLC23A2, AK3, NICOL1, ATF5, ZNF169, WDR26, ABCB1, TRAPPC14, NUMB, CNTN3, ORMDL1, MCM7, ARPC5L, VRK1, HACD2, CARTPT, N4BP2L1, S100B, TGM2, S100A1, ANXA2, PLAGL1, OSBPL11, DDX17, SETX, IPO7, PCDH15, YWHAZ, PDHX, RAB12, ACADM, SLC11A2, ID4, NRBP1, RICTOR, DNAL1, SLC14A1, IQGAP1, CAV2, NAV1, PIM2, PCNX1, SHOC2, APPL1, MAP3K7, CYP24A1, SMC3, MAL, SCG5, INSIG1, ZNF518A, EIF3J, ICAM2, COA7, TUBA1A, CREBRF, TRPM3, AKAP1, HNRNPF, DDC, ARF3, NCEH1, SNCB, PELP1, PHIP, MYLIP, EMP2, SPRY2, RFX3, GSPT1, FUBP1, LRIG1, CLPX, ARAP2, ITPRID2, FAM3C, SCAI, RHOU, MAP1A, ARGLU1, EIF3E, ARHGEF10, GALNT7, NNT, CPEB4, NDUFS2, NTRK2, PDK4, FOXQ1, ZNF532, MYH9, B3GALNT1, SNU13, KLHL5, ZDHHC21, TFPT, SCG2, RIDA, CAPRIN1, SPCS2, HSDL1, SUSD6, TMED10, PRKCA, MSN, RTN3, NCAM2, DYNLL2, VMA21, INTS10, TMEM205, SFR1, EIF2AK1, USP53, SNX13, AP2M1, LIMS1, PMS1, BNIP2, MYBPC1, TMEM123, NKAPL, HNRNPDL, HSP90B1, CYP46A1, FNDC3B, PRPF38A, PDE1B, ANLN, IL33, PHLPP2, RNF103, ZEB2, ANXA3, PLEKHJ1, CCDC186, SERPINH1, STK3, TBC1D23, NR2F2, TFCP2, NRBP2, SLC29A4, ANAPC4, DCAKD, RPS29, CS, SPTBN4, AMMECR1, CEP44, PRKAA1, DYRK1B, RNF19A, DMXL1, FBXO8, FAIM2, SLAIN1, SCAND1, HCN4, DCUN1D1, PRMT9, EIF5AL1, LDLRAD4, TLE5, LARS2
Column: Table_2.XLSX-padj_0_05_RPKMcontrol_1-ensemblID
Caption: level and 1029 genes were expressed at a lower level compared to healthy controls (**Supplementary Table 2**)  Click here for additional data file

Paper: PMC8632647 (part 4 of 5)
